Paper: PMC11136694
Source: Rummagene, which extracts columns of genes from supplementary tables. Genes are given as human symbols even where the study used another organism, and not in the table's order.

Column: CTM2-14-e1691-s001.docx-3-ARID1A
Genes (10): ATM, B2M, BCL6, BTG1, BTG2, CARD11, CCND3, CD58, CD70, CD79A

Column: CTM2-14-e1691-s001.docx-3-CD79B
Genes (10): CIITA, CREBBP, DDX3X, DTX1, DUSP2, EBF1, EP300, EZH2, FAS, FBXW7

Column: CTM2-14-e1691-s001.docx-3-FOXO1
Genes (10): GNA13, H1-2, H1-4, IRF4, IRF8, KMT2C, KMT2D, LYN, MAPK7, MPEG1

Column: CTM2-14-e1691-s001.docx-3-MTOR
Genes (10): MYC, MYD88, NFKBIE, NOTCH1, NOTCH2, PIM1, PRDM1, PTPN6, SGK1, SOCS1

Column: CTM2-14-e1691-s001.docx-3-STAT3
Genes (10): STAT6, TBL1XR1, TET2, TMSB4X, TNFAIP3, TNFRSF14, TP53, TSC2, ZFP36L1, ZNF608

Column: CTM2-14-e1691-s001.docx-4-Gene
Genes (17): BLNK, BTK, CARD11, CCND1, CCND2, CCND3, CDC25B, DAXX, GAPDH, IKBKG, MALT1, MAPK12, MAPK15, NFKB1, PLCG2, PRKCB, TRAF2
